Paper: PMC12622412
Gene lists read by software from the paper's tables and supplementary files (Rummagene). Names were converted to human gene symbols, whatever the organism studied; row order is not kept.

Column: ADVS-12-e09817-s001.docx-0-KDM4A
Genes (8): CBFB EGR2 ERG GLIS1 IKZF2 KLF15 MAX TCF7L1

Column: ADVS-12-e09817-s001.docx-0-NR2F1
Genes (9): E2F6 EZH2 JMJD6 KDM2B MYH11 RAD21 SMC3 SP1 ZBTB33

Column: ADVS-12-e09817-s001.docx-0-ESR1
Genes (8): CNOT3 KLF9 MYC NEUROD1 SP2 SP4 TFAP2C TRIM25

Column: ADVS-12-e09817-s001.docx-0-MBD2
Genes (6): CTCF EGR3 SMC1A SRF SUZ12 TFAP2A
